Gene lists read by software from the paper's tables and supplementary files (Rummagene). Names were converted to human gene symbols, whatever the organism studied; row order is not kept.

Genes (72): ADCY3 ARL3 AS3MT BCKDK BTBD2 C1QTNF4 CENPO CLN3 DHRS11 DNAJC27 EIF3C FUBP1 GGNBP2 GTF3A HSD3B7 IFT38 INO80E KAT8 KNOP1 LIMD2 LMOD1 MAP2K5 MAP3K3 MAPK3 MTCH2 MTIF3 MYBPC3 MYO19 NEGR1 NFATC3 NPC1 NPIPB7 NPIPB9 NT5C2 PACRG PCSK1 PDCD11 POC5 POM121C PRSS53 PSMC3 PTBP2 PTDSS2 RAPSN RMC1 RPTOR SGF29 SH2B1 SHISA4 SKOR1 SLC35D4 SLC39A13 SMARCD2 SNRPD2 SPDYE18 SPDYE5 SPNS1 STK33 SULT1A1 SULT1A2 TNFRSF12A TRIM66 TRIM73 TUFM VIL1 VKORC1 YPEL3 ZNF142 ZNF646 ZNF664 ZNF668 ZNHIT3
Column: Table_3.xlsx-Summary_table-Unnamed_1; Table_3.xlsx-Sherlock-Causal_genes_identified_for_BMI_by_Sherlock
Caption: from Võsa et al. (41), we identified 654 causal genes linked to BMI ( **Supplementary Table S3**)  Click here for additional data file

Genes (18): ADCY3 APOBR BCKDK CELF1 CENPO DNAJC27 GTF3A KAT8 LYPD4 NEGR1 NPC1 NPIPB15 NPIPB7 RMC1 SBK1 SH2B1 TUFM ZNF668
Column: Table_3.xlsx-Summary_table-Unnamed_2
Caption: from Võsa et al. (41), we identified 654 causal genes linked to BMI ( **Supplementary Table S3**)  Click here for additional data file

Genes (116): ACAP2 ACP2 ACSM5 ADCY3 AGBL2 AHSP AMBRA1 ANGPTL1 ANKDD1B APOBR ARPC3 ASTN1 C16orf54 C1QTNF4 CD79B CDH20 CENPO CLN3 COBLL1 COL4A4 COQ7 CSTPP1 DNASE1 EIF3C EIF3CL FAIM2 FAM180B FAM186B FANCL FNBP4 GABRG1 GAS2L2 GCNT4 GIPC2 GNMT GPRC5B GRP HARBI1 HCN4 HIRIP3 INO80E IQCK IQGAP2 ITGA11 KAT8 KNOP1 LAT LIMA1 LIMD2 LMOD1 LRP4 LRRC53 MADD MAP2K5 MAP3K3 MMP25 MRPS18A MTCH2 MVP MYBPC3 NEGR1 NFAT5 NFATC2IP NIBAN2 NPC1 NPIPB6 NPIPB8 NPIPB9 NRXN3 NUPR1 NXPE2 PACSIN3 PKMYT1 POC5 POLK PRRT2 PRSS53 PSMC3 PTRHD1 PYDC1 RCC1L RFK RMC1 RPTOR SEC16B SEZ6L2 SGF29 SH2B1 SH2B3 SLC25A10 SLC39A13 SLX1B SLX4 SPNS1 SULT1A2 SYT17 TCF7L2 TEPSIN TMEM18 TSSK6 TUBA1A TUBA1C TUFM UNC5CL URM1 USP33 VKORC1 VRK2 WNT1 ZFHX4 ZNF408 ZNF668 ZNF688 ZNF689 ZNF771 ZNHIT3
Column: Table_3.xlsx-Summary_table-Unnamed_3; Table_3.xlsx-UTMOST-Causal_genes_identified_for_BMI_by_UTMOST
Caption: from Võsa et al. (41), we identified 654 causal genes linked to BMI ( **Supplementary Table S3**)  Click here for additional data file

Genes (33): ABCE1 ACTR1A ANKDD1B APOC2 ATAD2B ATP13A1 BCKDK C1QTNF4 CALM3 CIB4 DNAJB4 EIF3C FBXL15 LGR4 LIN7C LMOD1 LMX1B MRPL33 NDUFS3 NPC1 PACRG PI15 POC5 PXDN RMC1 SEC11C SHISA4 SLC27A1 SLX4 SPN TDRD12 WASF3 ZNF664
Column: Table_3.xlsx-Summary_table-Unnamed_4; Table_3.xlsx-FOCUS-Unnamed_1
Caption: from Võsa et al. (41), we identified 654 causal genes linked to BMI ( **Supplementary Table S3**)  Click here for additional data file

Genes (457): AARS1 ACTR1A ACVR2B ADAM10 ADCY9 AFF3 AGAP1 AK5 AKAP6 AKT3 ALCAM AMIGO1 ANAPC4 ANAPC7 ANKRD28 ANKRD44 ANKRD6 AP1S1 AP2A2 AP3B1 ARFGEF2 ARHGAP1 ARHGEF2 ARHGEF7 ARIH2 ARL8A ARMC8 ARPP21 ASCC3 ATF7IP ATG13 ATP13A1 ATP13A2 ATP2A2 ATP5MC2 ATP6V1E1 ATXN2L ATXN7L2 AUTS2 AVL9 AXIN1 BAIAP2 BAP1 BAZ1A BBX BCL11A BCL7A BMAL1 BPTF BSN BTBD2 BUD31 C1QTNF4 C3orf62 C6orf62 CACNB3 CACYBP CAMKK2 CAMKMT CAMTA1 CAMTA2 CBX1 CBX5 CBX8 CCDC171 CCDC34 CCDC85B CCDC92 CCNL1 CCP110 CDC25A CDC42SE1 CDKAL1 CELSR3 CEND1 CEP120 CERT1 CFL1 CGGBP1 CHAF1A CHMP3 CIP2A CKB CLIP1 CMIP CNIH2 CNOT9 CNTNAP2 CPNE3 CPNE4 CSDC2 CSE1L CSMD1 CSNK1G2 CSTPP1 CTBP2 CTNNB1 CXXC5 DCAF12 DDB2 DDX19A DDX20 DDX23 DDX27 DDX42 DGKG DHX36 DHX38 DIDO1 DLG2 DOCK3 DPH6 DPYSL4 DST DZIP3 E2F3 EHBP1 EHMT1 EML6 ENTPD6 EP300 EPHB1 ERI1 ETV5 EVI5 EXOG EXOSC10 EXOSC6 FAIM2 FAM120A FARP1 FBXL17 FBXO33 FLRT1 FNBP4 FRAT1 FUBP1 GATAD2A GFPT1 GID8 GIPR GLYR1 GNAI2 GNAI3 GNAO1 GOLGA3 GPD2 GPN3 GRM2 GSK3B GTF3A HAPSTR1 HAT1 HCN3 HIP1 HIVEP2 HLTF HMBS HMGB1 HMGCR HSP90AA1 ICA1L IGF1R IGHMBP2 IGSF9B INKA1 INKA2 INO80E IP6K2 IPO9 IQSEC1 JAKMIP3 JMJD1C JUND KAT8 KCNJ11 KCNJ12 KCNMA1 KCNQ5 KCTD10 KDM1A KDM3A KDM4C KHDC4 KIF16B KIF1C KLC1 KLC2 KLF3 KLF7 KNTC1 L3MBTL2 LIN7C LINGO2 LMNA LONRF2 LRFN2 LUZP1 MACF1 MACROD2 MAD1L1 MADD MAGI2 MAP2K1 MAP2K5 MAP3K12 MAP3K3 MAP4 MAP6D1 MAPK3 MAPKBP1 MARK3 MAST2 MAST3 MAU2 MED23 MEF2C MGA MINDY2 MINK1 MLLT10 MLLT11 MLXIP MON1B MPHOSPH9 MPPED2 MRPL38 MSL2 MTMR9 NAA80 NASP NAV1 NBEA NCKAP5L NCKIPSD NCOA1 NCOR1 NEGR1 NEO1 NFIB NISCH NRAS NRXN1 NT5DC2 NTNG1 NUDT21 NUP160 NUP210 NUP88 OLA1 OLFM1 OPRL1 OTUD7A PACS1 PAFAH1B2 PANK4 PARP1 PBRM1 PDAP1 PDS5B PFKP PFN1 PHC2 PHF2 PHF3 PHF5A PIAS4 PIDD1 PIK3C3 PIK3R3 PITPNM2 PKP4 PLCB1 PLCB3 PLCH2 PLCL1 PLEKHA5 PNPLA2 POLE PPP1CB PPP1CC PPP2R5C PPP3CA PPP4C PPP6R3 PREPL PREX1 PRKAR2A PRKCB PSIP1 PTBP2 PTK2B PTP4A1 PTPN12 PTPN23 PTPRA PTPRG PTPRN PYGB QRICH1 R3HCC1L RABEP1 RAC1 RAD54L2 RALY RANGAP1 RAP2A RASA2 RASGRF1 RBBP6 RBL1 RBM25 RBM6 RGS12 RGS17 RMC1 RNF103 RNF167 RNF168 RNF25 ROGDI RPAIN RPS6KA5 RPTOR RRAGD RSBN1L RSRC1 RSRC2 RTN4 RTN4RL1 S100PBP SBK1 SCAMP4 SCYL1 SETBP1 SETD1A SF3B1 SF3B3 SGF29 SIK3 SKAP2 SLC25A22 SLC35G2 SLTM SLX4 SMARCC1 SMARCD2 SMCHD1 SMPD3 SNAPC3 SNTB2 SNX32 SNX4 SORT1 SP1 SP4 SRP54 SRR SSBP2 SSBP3 SSH2 ST3GAL2 STAG1 STAU1 STIP1 STK24 STK32C STX1B STX4 SUFU SWI5 SYT11 TBC1D10B TCF12 TCF4 TCF7L2 TDP2 TEF TERF2 TIPIN TLE4 TMOD2 TMOD3 TNIK TNKS TNRC6A TNRC6B TOB2 TRIM33 TRIM66 TRIOBP TRIP12 TTC19 TUT7 TWF2 UBE3B UBN1 UBQLN4 UBR2 UBTF UBXN7 UNK USP3 USP33 USP37 USP4 USP47 USP49 VAC14 VCL VIRMA VPS11 VPS13C VPS16 VPS33A VPS35L VPS37B VPS4A VRK2 WBP2 WDR6 WDR82 WNK1 WWP2 XKR6 XRCC6 XRN2 YARS1 YEATS2 YEATS4 YME1L1 YPEL3 YWHAB YWHAZ YY1AP1 ZBTB20 ZBTB35 ZBTB38 ZBTB7A ZC3HAV1 ZCCHC7 ZCCHC8 ZDBF2 ZFHX3 ZFP64 ZFYVE1 ZMIZ2 ZNF142 ZNF362 ZNF608 ZNF646 ZNF654 ZNF664 ZNF668 ZNF771 ZRANB1 ZWILCH
Column: Table_3.xlsx-Summary_table-Unnamed_5
Caption: from Võsa et al. (41), we identified 654 causal genes linked to BMI ( **Supplementary Table S3**)  Click here for additional data file

Genes (17): ADCY3 APOBR BCKDK CELF1 CENPO DNAJC27 GTF3A KAT8 NEGR1 NPC1 NPIPB15 NPIPB7 RMC1 SBK1 SH2B1 TUFM ZNF668
Column: Table_3.xlsx-SMR-Causal_genes_identified_for_BMI_by_SMR
Caption: from Võsa et al. (41), we identified 654 causal genes linked to BMI ( **Supplementary Table S3**)  Click here for additional data file

Genes (35): ABCE1 ACTR1A ANKDD1B APOC2 ATAD2B ATP13A1 BCKDK C1QTNF4 CALM3 CIB4 DNAJB4 EIF3C FBXL15 LGR4 LIN7C LMOD1 LMX1B MRPL33 NDUFS3 NPC1 PACRG PI15 POC5 PXDN RMC1 SEC11C SHISA4 SLC27A1 SLX4 SPDYE18 SPDYE5 SPN TDRD12 WASF3 ZNF664
Column: Table_3.xlsx-FOCUS-Causal_genes_identified_for_BMI_by_FOCUS
Caption: from Võsa et al. (41), we identified 654 causal genes linked to BMI ( **Supplementary Table S3**)  Click here for additional data file

Genes (40): AFF1 ALDH1A2 APOB ATG4C ATRAID BABAM2 BUD13 CAD CCDC121 COBLL1 DOCK7 EIF2B4 FADS1 FADS2 FEN1 FNDC4 FRMD5 GCKR GPN1 GTF3C2 IFT172 JMJD1C LPL MPV17 MRPL33 MYRF NCAN NRBP1 PAFAH1B2 PPM1G RBKS REEP3 SIK3 SLC5A6 SNX17 SPATA31H1 TMEM258 USP1 ZNF512 ZNF513
Column: Table_9.xlsx-Summary_table-Supplemental_Table_S9_Causal_genes_identified_for_TG; Table_9.xlsx-FUMA-Causal_genes_identified_for_TG_by_FUMA
Caption: Click here for additional data file

Genes (70): ALDH1A2 ANGPTL3 APOB APOC2 ATP13A1 ATRAID BAIAP2L2 BCKDK BUD13 CATSPER2 CCDC92 CETP CSGALNACT1 CSNK1E DNAH10 DOCK7 FADS1 FADS2 FADS3 FDFT1 GATAD2A HAPLN4 HSD17B13 HSD3B7 IFT172 IRS1 KAT8 KLF14 KRTCAP3 LIPC LPAR2 LPL MAFF MAP1LC3A MAPDA MAU2 MLXIPL MSRA NCOA6 NECTIN2 NEIL2 NEURL2 NRBP1 PABPC4 PLTP POMT1 PPM1G PRSS53 REEP3 SIDT2 SLC12A5 SLC22A3 SLC4A1AP SLC5A6 SNX21 SOX7 SPATA25 TAGLN TDRD15 TM6SF2 TMEM184B TMEM258 TP53BP1 TSSK6 VKORC1 ZNF335 ZNF646 ZNF664 ZNF668 ZSWIM1
Column: Table_9.xlsx-Summary_table-Unnamed_1; Table_9.xlsx-Sherlock-Causal_genes_identified_for_TG_by_Sherlock
Caption: Click here for additional data file

Genes (13): BCKDK CCDC92 CSGALNACT1 DOCK7 HSD17B13 LYPD4 NEIL2 NRBF2 NRBP1 PABPC4 PLTP SLC25A29 ZNF668
Column: Table_9.xlsx-Summary_table-Unnamed_2
Caption: Click here for additional data file

Genes (100): ABHD11 ADGRG5 AFF1 AHSP AMFR ANGPTL3 APOA1 APOA4 APOC2 ATG4C ATRAID B3GAT3 CAD CBY1 CCDC92 CENPA CEP164 CETP CKMT1A CLDN3 CLIP4 COBLL1 CRIP3 CSRNP3 CYB561A3 DOCK7 DRC1 EMILIN1 FADS1 FAM86B2 FOSL2 GATA4 GATAD2A GCKR GGA1 GIN1 GNMT GPN1 GTF3C2 GTPBP2 HCN4 HHEX HSD3B7 IFT172 JMJD1C KAT8 KCNK3 KLC3 KLHL26 KLHL8 KRTCAP3 LIMK1 LIPC LPIN3 MAFF MEF2B MLXIPL MRPL33 MRPS18A MT1H NECTIN2 NEURL2 NLRC5 NRBF2 NRBP1 NSUN5 PABPC4 PGM1 PLTP PPARG PPM1G PREB PRSS53 PSD3 ROM1 SDC4 SETD1A SFR1 SLC15A3 SLC35F6 SLC4A1AP SNX17 SNX22 SPATA31H1 TBL2 TIMD4 TMEM223 TMEM258 TNKS UCN VPS37D XKR6 YJEFN3 ZNF227 ZNF296 ZNF513 ZNF572 ZNF668 ZNF688 ZNF689
Column: Table_9.xlsx-Summary_table-Unnamed_3; Table_9.xlsx-UTMOST-Causal_genes_identified_for_TG_by_UTMOST
Caption: Click here for additional data file

Genes (35): AFF1 ALDH1A2 APOA1 APOC2 APOE ARHGAP24 ATP13A1 BACE1 CAPN9 CATSPER2 CKMT1A CLINT1 GRB14 HS1BP3 IFT172 IRS1 LCMT2 LDAH LPL MEF2B MLXIPL MPV17 NEURL2 NRBP1 PLTP PSD3 RELB SELENOI SOX30 STRC TP53BP1 VPS37D ZNF486 ZPR1 ZSWIM1
Column: Table_9.xlsx-Summary_table-Unnamed_4; Table_9.xlsx-FOCUS-Unnamed_1
Caption: Click here for additional data file

Genes (64): ABCA1 ACP2 AFF1 ANGPTL3 ANGPTL4 ANGPTL8 APOA1 APOA4 APOA5 APOB APOC1 APOC3 APOC4 APOE BCL3 CBLC CD300LG CETP CTSB CYP26A1 CYP7A1 DOCK6 EMILIN1 F2 FADS1 FADS2 FGF21 FNDC4 GALNT2 GATA4 GCKR GPAM HGFAC HP KANK2 KHK LIPC LPA LPL MAFF MLXIPL MYBPC3 NAGS NAT2 NECTIN2 NR0B2 NR1H3 NRBF2 PLTP PPY RASIP1 RBKS RSPO3 SDC1 SIDT2 SLC22A1 SLC22A3 SLC5A6 TECTB TIMD4 TM6SF2 TMED5 TRIB1 VEGFA
Column: Table_9.xlsx-Summary_table-Unnamed_5
Caption: Click here for additional data file

Genes (12): BCKDK CCDC92 CSGALNACT1 DOCK7 HSD17B13 NEIL2 NRBF2 NRBP1 PABPC4 PLTP SLC25A29 ZNF668
Column: Table_9.xlsx-SMR-Causal_genes_identified_for_TG_by_SMR
Caption: Click here for additional data file

Genes (34): AFF1 ALDH1A2 APOA1 APOC2 APOE ARHGAP24 ATP13A1 BACE1 CAPN9 CATSPER2 CKMT1A CLINT1 GRB14 HS1BP3 IFT172 IRS1 LCMT2 LDAH LPL MLXIPL MPV17 NEURL2 NRBP1 PLTP PSD3 RELB SELENOI SOX30 STRC TP53BP1 VPS37D ZNF486 ZPR1 ZSWIM1
Column: Table_9.xlsx-FOCUS-Causal_genes_identified_for_TG_by_FOCUS
Caption: Click here for additional data file

Genes (38): ABCG5 ABCG8 ANKDD1B ANKRD31 APOB BCAM BUD13 C12orf43 CBLC CELSR2 CERT1 CYP7A1 DOCK7 FADS1 FADS2 FEN1 FRK HMGCR HNF1A LDAH MACO1 MYBPHL MYRF NCAN PCSK9 PLCG1 POC5 POLK PSMA5 PSRC1 SLC44A2 SORT1 ST3GAL4 TMEM258 TOP1 UBXN2B USP1 ZHX3
Column: Table_7.xlsx-Summary_table-Supplemental_Table_S7_Causal_genes_identified_for_LDL; Table_7.xlsx-FUMA-Causal_genes_identified_for_LDL_by_FUMA
Caption: Click here for additional data file

Genes (83): ABO ALDH2 AMIGO1 ANGPTL3 ANKDD1B APOB ATP13A1 ATXN7L2 BSND C12orf43 CD27 CEACAM19 CELSR2 CETP CYP7A1 DCPS DDX56 DIPK1A DNAH11 DNAJC13 DOCK7 DYNC2LI1 EFCAB13 ELAPOR1 EVI5 FADS1 FADS2 FADS3 FRK FUT1 GATAD2A GEMIN7 GRINA GSTM2 GSTM4 HAVCR1 HECTD4 IGSF23 ILRUN KANK2 KHNYN LPA LPIN3 MAU2 MKRN2 NECTIN2 NPC1L1 NPEPPS NT5DC1 NYNRIN OASL PARP10 PCSK9 PIGV PLEC PLEKHH2 POC5 PSMA5 PSRC1 PVR RHCE RHD RPAP2 SIDT2 SLC22A1 SLC44A2 SMARCA4 SORT1 SPC24 SPTLC3 SPTY2D1 ST3GAL4 SYPL2 TAGLN TBKBP1 TDRD15 TMEM116 TMEM163 TMEM258 TMEM50A UBASH3B USP24 ZDHHC18
Column: Table_7.xlsx-Summary_table-Unnamed_1; Table_7.xlsx-Sherlock-Causal_genes_identified_for_LDL_by_Sherlock
Caption: Click here for additional data file

Genes (17): ANKDD1B ARID1A ATP13A1 BSND DNAH11 DOCK7 EFCAB13 GRINA LYPD4 MAFB NYNRIN PARP10 PIGV PLEC PSRC1 SP4 ST3GAL4
Column: Table_7.xlsx-Summary_table-Unnamed_2
Caption: Click here for additional data file

Genes (123): ACAD10 ADGRG5 AEBP1 ALDH2 AMFR AMIGO1 ANKDD1B ANKRD31 APOC2 APOE ATG4C ATG4D ATXN7L2 B3GAT3 BRAP BSCL2 C1orf146 CALHM4 CEACAM16 CELSR2 CETP CHST4 CNN1 CSKMT CYB561A3 CYP7A1 DHCR24 DHODH DNAH11 DOCK7 ECSIT ELAPOR1 ELAVL3 EMILIN3 EPOR FNDC7 FOXA3 FRK FUT2 GANAB GCNT4 GFM2 GIN1 GNAT2 GPR61 GRINA HP HPR IGF2R INCENP IQGAP2 KANK2 KLC3 LDLR LPIN3 MCM6 MYBPHL NAA25 NECTIN2 NKPD1 NLRC5 NSMAF NTN5 P2RX4 P2RX7 PARP10 PCSK9 PDE4A PHETA1 PLA2G1B PLCG1 PLEC PLEKHG4 POC5 POLK PPP1CC PRPF38B PSRC1 PUM2 QTRT1 RELB RGL3 ROM1 RTN2 S1PR2 SDCBP SETD1B SLC44A2 SLC6A17 SMARCA4 SOD2 SPTY2D1 SQLE SRSF9 TIMD4 TMED1 TMEM120B TMEM223 TMEM258 TMEM61 TRAM2 TSPAN16 TXNL4B USP24 WDR47 WDR97 YIPF2 YJEFN3 ZGLP1 ZHX3 ZNF112 ZNF180 ZNF221 ZNF227 ZNF285 ZNF296 ZNF439 ZNF441 ZNF572 ZNF821 ZNF823 ZNF844 ZP1
Column: Table_7.xlsx-Summary_table-Unnamed_3; Table_7.xlsx-UTMOST-Causal_genes_identified_for_LDL_by_UTMOST
Caption: Click here for additional data file

Genes (52): ABCG5 ABCG8 ACP5 ANKRD31 APOB ATP13A1 ATXN1L C5orf52 CCDC159 DDX56 DHCR24 DNAH11 ECSIT EPOR FADS1 FNDC9 GRINA HP HS1BP3 LDAH MATN3 MAU2 MEF2B MLEC MYBPHL NLRC5 NPC1L1 NSMAF NYNRIN PCSK9 PLEC POC5 POLK PRR15L PSRC1 RELB RHCE RSRP1 SNRPD2 SRPRA ST3GAL4 TMEM205 TMEM258 TMEM50A TXNL4B ZNF229 ZNF284 ZNF440 ZNF486 ZNF491 ZNF653 ZPR1
Column: Table_7.xlsx-Summary_table-Unnamed_4; Table_7.xlsx-FOCUS-Unnamed_1
Caption: Click here for additional data file

Genes (50): ABCA1 ABCA6 ABCG5 ABCG8 ANGPTL3 ANGPTL8 APOA4 APOA5 APOB APOC1 APOC3 APOC4 APOE CBLC CETP CLPTM1 CYP26A1 DHODH DOCK6 EFCAB13 FADS1 FADS2 FGF21 FNDC4 GCKR GPAM GSTM4 HMGCR HNF1A HNF4A HP IGF2R KANK2 KRTCAP3 LCT LDLR LIPC LIPG LPA LPL MAFB NECTIN2 PCSK9 PLG PVR RASIP1 SLC22A1 ST3GAL4 TIMD4 TM6SF2
Column: Table_7.xlsx-Summary_table-Unnamed_5
Caption: Click here for additional data file

Genes (16): ANKDD1B ARID1A ATP13A1 BSND DNAH11 DOCK7 EFCAB13 GRINA MAFB NYNRIN PARP10 PIGV PLEC PSRC1 SP4 ST3GAL4
Column: Table_7.xlsx-SMR-Causal_genes_identified_for_LDL_by_SMR
Caption: Click here for additional data file

Genes (51): ABCG5 ABCG8 ACP5 ANKRD31 APOB ATP13A1 ATXN1L C5orf52 CCDC159 DDX56 DHCR24 DNAH11 ECSIT EPOR FADS1 FNDC9 GRINA HP HS1BP3 LDAH MATN3 MAU2 MLEC MYBPHL NLRC5 NPC1L1 NSMAF NYNRIN PCSK9 PLEC POC5 POLK PRR15L PSRC1 RELB RHCE RSRP1 SARS1 SNRPD2 SRPRA ST3GAL4 TMEM205 TMEM258 TMEM50A TXNL4B ZNF284 ZNF440 ZNF486 ZNF491 ZNF653 ZPR1
Column: Table_7.xlsx-FOCUS-Causal_genes_identified_for_LDL_by_FOCUS
Caption: Click here for additional data file

Genes (175): ABCB9 ABCC8 ACVR1C ADCY5 ANGPTL4 ANK1 ANKH APOLD1 ARAP1 ARL15 ARL6IP4 ASCC2 ATG16L2 ATP1B2 BCAR1 BCL2 BMF BMP8A C12orf43 CALR CCDC12 CCND1 CCND2 CCNE2 CDK2AP1 CDKAL1 CDKN1B CDKN2C CEBPB CEP68 CFDP1 CHMP4B COBLL1 CPEB3 CTRB1 DGAT1 DGKB E2F3 EIF5A2 EML2 EYA2 FAF1 FAM234A FARSA FBXO46 FBXW7 FCHSD2 FNDC4 FTO GADD45GIP1 GATAD2A GCDH GCK GCKR GIN1 GIPR GLIS3 GNAS GPAT4 GPSM1 GTF3C2 HAPLN4 HAUS6 HERC1 HHEX HMG20A HMGA2 HNF1A HNF1B HNF4A HORMAD2 HSF1 IFT172 IGF2BP2 IMP3 INTS8 ITPKA JADE2 JAZF1 JMJD7 JMJD7-PLA2G4B KCNJ11 KCNQ1 KIF11 KLHL42 LINGO1 LTBP3 LTK LTO1 MACF1 MANSC4 MAPKBP1 MARCHF5 MGA MPHOSPH9 MPV17 MRAS MRPS35 MTMR3 MTRFR NBEAL2 NCAN NCR3LG1 NDUFAF6 NEUROG3 NOTCH2 NUCB2 OGFOD2 PABPC4 PAM PCGF3 PDE2A PEAK1 PEPD PIK3C2A PITPNM2 PLA2G4B PLEKHA1 PLEKHH2 PNPLA3 PPARG PPIP5K2 PRC1 PROX1 PTGFRN QPCTL RAD23A RASGRP1 RCCD1 RPAP1 RRAGA RREB1 RSPO3 SAMM50 SAXO1 SCD5 SCRT1 SETD2 SHQ1 SLC22A3 SLC2A2 SLC30A8 SLC38A11 SLC5A1 SLC7A7 SNRPD2 SNX33 SPRED2 SSPN SSR1 STARD10 SUGP1 SYCE2 TCF4 TCF7L2 TH THADA TIMP4 TLE1 TM6SF2 TMEM170A TP53INP1 TSPAN8 UBE2E2 UBE3C UQCR10 VEGFA VTI1A WFS1 WSCD2 YWHAH ZFP36L2 ZMAT5 ZMIZ1 ZZEF1
Column: Table_5.xlsx-Summary_table-Supplemental_Table_S5_Causal_genes_identified_for_T2D; Table_5.xlsx-FUMA-Causal_genes_identified_for_T2D_by_FUMA
Caption: identified 190, 188, 63, 327, and 178 causal genes associated with T2D, respectively ( **Supplementary Table S5**)  Click here for additional data file

Genes (153): ABCB9 ABCC8 AMHR2 ANK1 ANKRD23 AP3S2 APIP ARHGDIG ARL6IP4 ATG16L2 ATP13A1 B4GALT6 BCAR1 BCL2A1 BCL2L11 C12orf43 C1GALT1 C3orf18 CALR CAMK1D CASP7 CCDC92 CCNE2 CDK2AP1 CDKN1C CDKN2C CDY2B CENPW CEP68 CFDP1 CPSF1 CSF2RB CTLA4 CUEDC2 CYP26B1 DCAKD DNLZ DSCAML1 EIF2B4 ENTR1 EPHA4 ERAL1 EYA1 FAM234A FAM89B FARSA FTO GALNS GAS2L1 GATAD2A GCDH GIGYF1 GIN1 GNAT1 GPAT4 GPSM1 GZMH HAUS6 HMG20A HOOK2 IFT172 IL12A IMP3 IRS1 JAZF1 KLF14 KMT5A KRT7 KRTCAP3 LMNTD2 LPL LTBP3 MAN2C1 MAU2 MRAS MRPS22 MRPS9 MTRFR MUC2 MYO5C NCR3LG1 NDUFAF6 NEIL1 NME9 NOTCH2 NPRL3 NRBP1 NUCB2 OAZ1 PABPC4 PAM PDE2A PDHX POLDIP3 POLR2J3 PPIP5K2 PRDX2 PRKRIP1 PSMA7 PTPRE RASA4B RCC1L RCCD1 RGS11 RGS6 RNASEH2C RPL10 RPL22L1 RSBN1L RUNX1 RXRA SAMM50 SAXO1 SCN3A SEC16A SEC22A SGCD SLC22A3 SLC38A11 SLC66A1 SMC6 SNUPN SNX17 SNX27 SNX32 SPDYE2 SPMAP2 ST6GAL1 STARD10 SYCE2 SYMPK SYN2 TCEAL8 THADA TIMP4 TMEM53 TNKS2 TRIAP1 TRIM68 TRIP6 TSEN2 TSPAN3 TSPAN8 UBE2H UBE3C UPK3BL1 USP3 VEGFB VPS33B WFS1 WNT9B WSB2 ZZEF1
Column: Table_5.xlsx-Summary_table-Unnamed_1; Table_5.xlsx-Sherlock-Causal_genes_identified_for_T2D_by_Sherlock
Caption: identified 190, 188, 63, 327, and 178 causal genes associated with T2D, respectively ( **Supplementary Table S5**)  Click here for additional data file

Genes (50): ABCB9 ANK1 AP3S2 ATP13A1 CALR CAMK1D CCDC12 CCDC92 CDK2AP1 CENPW CEP68 CHMP4B CWF19L1 DNLZ FAM234A FBXL22 FBXW7 GCDH GIN1 IRS1 JAZF1 KLF14 KLHL42 LPL LRWD1 LTBP3 LYPD4 MAN2C1 MPHOSPH9 NBEAL2 NCR3LG1 NOTCH2 NUS1 OPRL1 PABPC4 PIM3 PLA2G4B PLEKHA1 POLR2J POMC PPIP5K2 RPAP1 RPL8 SLC12A8 SNUPN SREBF1 TOM1L2 TP53INP1 WFS1 ZNF34
Column: Table_5.xlsx-Summary_table-Unnamed_2
Caption: identified 190, 188, 63, 327, and 178 causal genes associated with T2D, respectively ( **Supplementary Table S5**)  Click here for additional data file

Genes (321): AARD ABCB9 ABCG8 ACR ADCY5 ANK1 ANPEP AP3S2 ARRB2 ATG13 ATP2A3 ATP5MC1 ATXN2 B4GALT5 BAIAP2L2 BBS1 BCAR1 BCL2 BECN1 BLM BOP1 BPIFB3 BTAF1 C12orf71 C15orf62 C4orf50 C8orf33 C8orf82 CAD CALR CAMK1D CARD9 CARS1 CATSPERQ CAVIN1 CCDC12 CCDC92 CCNE2 CD101 CD40 CD58 CDK2AP1 CDKAL1 CENPA CEP68 CHMP4B CHN2 CHST8 CISD3 COBLL1 COMMD5 CRIP3 CRMP1 CSNK1G1 CSRNP3 CTSD CYP26C1 DDX50 DGAT1 DHX30 DKK4 DMRTA1 DNAH10 DNLZ DYNC2LI1 E2F3 EFCAB8 EFNA4 EHBP1L1 ELP6 EVPLL EXOC6 FAM13A FAM162A FAM234A FARSA FBLN7 FBXL22 FBXL6 FGF10 FGFBP3 FOLR2 FOSL2 FOXA3 FOXH1 FOXL2NB FRA10AC1 FST FUT6 G6PC1 GATAD2A GCDH GCK GCKR GEM GIN1 GIPR GNMT GOLGA7 GPAT4 GPSM1 GRPEL1 GSAP GTF3C2 GTPBP2 HABP2 HAUS6 HCN1 HELZ HERC1 HGH1 HKDC1 HMG20A HMGA2 HMSD HNF1A HNF1B HOXA11 HOXA9 HOXB5 HPD HPS5 HVCN1 ID4 IDE IFNA1 IL18BP IL20RA IMP3 INHBB INTS8 IQCC IRAK3 JMJD7 KALRN KCNC1 KCNJ11 KIF9 KIFC2 KLC4 KLHL42 KMT5A KRTCAP3 LCN10 LEMD3 LIME1 LINGO1 LLGL1 LMF2 LRRC14 LRRC73 LTBP3 LTK MAN2C1 MAPKBP1 MARCHF5 MED30 MINK1 MLX MPDU1 MPHOSPH9 MRAS MRPS18A MRPS30 MTRFR MYBL2 MYLK MYO1G MYOF MYOG NAA25 NBEAL2 NCAPH2 NDOR1 NDUFAF6 NECAB3 NFKBIE NHSL1 NKIRAS1 NPAS4 NRAP NRARP NRBP1 NUCB2 NUDT5 OGFOD2 OPRL1 OSER1 OST4 P2RX4 P2RX7 PABPC4 PAM PDE2A PDIK1L PEAK1 PHETA1 PHLDA2 PHLPP1 PICK1 PIK3C2A PIM3 PLA2G4B PLAT PLEKHA1 POLB PPIP5K2 PPM1G PPP1CC PPP1R16A PPP1R3C PPP6R2 PRC1 PRDX2 PRR33 PRSS50 PSMD6 PSTPIP1 PTGFRN PTPN23 PTRHD1 RAB8B RAMP3 RBP4 RCCD1 RECQL4 REL RELA RGS17 RGS19 RNASEH2C RNF186 RPL22L1 RPL8 RPS6KA5 RTN2 RTP3 S100P SAC3D1 SACK1H SCD5 SCN2A SCRN2 SEMA5B SH2B3 SIN3A SIRT4 SLC22A3 SLC29A1 SLC33A2 SLC35F6 SLC38A11 SLCO4C1 SMAD3 SMAP2 SMARCC1 SNAI1 SNAPC4 SNRPD2 SNUPN SNX17 SOD2 SPATA2 SPATC1 SREBF1 SSR1 SST ST6GAL1 STARD10 STK38L SYCE2 SYVN1 TCF7L2 TECTB TH TM4SF5 TM7SF2 TMCO2 TMEM120B TMEM141 TMEM203 TMEM254 TNFRSF13B TNFSF13 TNKS2 TNNT3 TOM1L2 TONSL TP53INP1 TPM1 TPRG1 TRPM5 TSPAN3 TSPAN8 TYRO3 UBAC1 UBE2E2 UBE2G1 UBE2Z UBE3C UNC45A USP3 VPS28 VPS33B WDR97 WFS1 YJU2B ZCCHC24 ZDHHC6 ZFTRAF1 ZMIZ1 ZNF106 ZNF250 ZNF251 ZNF296 ZNF34 ZNF513 ZNF517 ZNF664 ZNF709 ZZEF1
Column: Table_5.xlsx-Summary_table-Unnamed_3; Table_5.xlsx-UTMOST-Causal_genes_identified_for_T2D_by_UTMOST
Caption: identified 190, 188, 63, 327, and 178 causal genes associated with T2D, respectively ( **Supplementary Table S5**)  Click here for additional data file

Genes (143): ABCB9 ADCY5 ANK1 AP3S2 APOC2 ARFRP1 ARHGAP23 ATP13A1 ATP1B2 BCAM BCL3 BHLHE41 BMF BOP1 BTAF1 C6orf58 CACNA1A CALR CARD9 CASP7 CCDC92 CCND2 CDC123 CDKN1C CENPW CEP68 CHMP4B CHN2 CLIC3 CNPY3 CPVL DPP7 DTX3L DYRK4 EVI5L EYA2 FAM234A FAT3 FBXL22 GCDH GINS4 GLG1 GNMT GPSM1 HABP2 HAUS6 HMGA2 HPD IFT172 IGF2BP2 IRS1 JADE2 JAZF1 KALRN KCNG3 KCNJ11 KCNQ1 LARGE1 LCN10 LIME1 LPL MAN2C1 MAU2 MKRN2OS MORN3 MPHOSPH9 MRGPRF MRPL11 MRPL21 MTMR3 NCBP3 NCR3LG1 NME9 NOTCH2 NRDC NUMA1 NUP98 OPRL1 OSER1 OTULIN P2RX4 P2RX5 PABPC4 PARP9 PCGF2 PDE2A PDE8B PDIA2 PEAK1 PIK3C2A PIM3 PITPNM2 PLA2G4B PLEKHS1 POLB PPARG PRR23C PTPN14 PTPN23 RBL2 RCCD1 RGS19 RNF121 RPAP1 RPL22L1 RPL7L1 RPL8 SCD5 SEC22A SHLD2 SLC12A8 SLC13A5 SLC25A41 SMAP2 SNTA1 SNUPN SPPL3 SREBF1 STARD10 SYCE2 TCF7L2 TH THADA THBS1 THEMIS TIGAR TIMP4 TNFRSF6B TOM1L2 TP53INP1 TRIM54 VEGFB VTI1A WIF1 ZDHHC6 ZFC3H1 ZMAT5 ZNF34 ZNF664 ZNF7 ZNF710 ZNF862 ZZEF1
Column: Table_5.xlsx-Summary_table-Unnamed_4; Table_5.xlsx-FOCUS-Unnamed_1
Caption: identified 190, 188, 63, 327, and 178 causal genes associated with T2D, respectively ( **Supplementary Table S5**)  Click here for additional data file

Genes (29): ANKFY1 ASB3 CARS1 CTDP1 ESS2 GATAD2A GCC1 HMG20A HMGXB3 HSF1 IKZF5 KMT5A MAP3K11 MAP3K4 MAU2 MNT MTMR3 NUFIP2 PAN3 PIM3 RAI1 SBNO1 SMARCAD1 SND1 SYMPK UBE2Z ULK1 VPS33B ZZEF1
Column: Table_5.xlsx-Summary_table-Unnamed_5
Caption: identified 190, 188, 63, 327, and 178 causal genes associated with T2D, respectively ( **Supplementary Table S5**)  Click here for additional data file

Genes (49): ABCB9 ANK1 AP3S2 ATP13A1 CALR CAMK1D CCDC12 CCDC92 CDK2AP1 CENPW CEP68 CHMP4B CWF19L1 DNLZ FAM234A FBXL22 FBXW7 GCDH GIN1 IRS1 JAZF1 KLF14 KLHL42 LPL LRWD1 LTBP3 MAN2C1 MPHOSPH9 NBEAL2 NCR3LG1 NOTCH2 NUS1 OPRL1 PABPC4 PIM3 PLA2G4B PLEKHA1 POLR2J POMC PPIP5K2 RPAP1 RPL8 SLC12A8 SNUPN SREBF1 TOM1L2 TP53INP1 WFS1 ZNF34
Column: Table_5.xlsx-SMR-Causal_genes_identified_for_T2D_by_SMR
Caption: identified 190, 188, 63, 327, and 178 causal genes associated with T2D, respectively ( **Supplementary Table S5**)  Click here for additional data file

Genes (139): ABCB9 ADCY5 ANK1 AP3S2 APOC2 ARFRP1 ATP13A1 ATP1B2 BCAM BCL3 BHLHE41 BMF BTAF1 C6orf58 CACNA1A CALR CARD9 CASP7 CCDC92 CCND2 CDC123 CDKN1C CENPW CEP68 CHMP4B CLIC3 CNPY3 CPVL DPP7 DTX3L DYRK4 EVI5L EYA2 FAM234A FAT3 FBXL22 GCDH GINS4 GLG1 GNMT GPSM1 HABP2 HAUS6 HMGA2 HPD IFT172 IGF2BP2 IRS1 JADE2 JAZF1 KALRN KCNG3 KCNJ11 KCNQ1 LARGE1 LCN10 LIME1 LPL MAN2C1 MAU2 MKRN2OS MORN3 MPHOSPH9 MRGPRF MRPL11 MRPL21 MTMR3 NCBP3 NCR3LG1 NME9 NOTCH2 NRDC NUMA1 NUP98 OPRL1 OSER1 OTULIN P2RX4 P2RX5 PABPC4 PARP9 PDE2A PDE8B PDIA2 PEAK1 PIK3C2A PIM3 PITPNM2 PLA2G4B PLEKHS1 POLB PPARG PRR23C PTPN14 PTPN23 RBL2 RCCD1 RGS19 RNF121 RPAP1 RPL22L1 RPL7L1 RPL8 SCD5 SEC22A SHLD2 SLC12A8 SLC13A5 SLC25A41 SMAP2 SNTA1 SNUPN SPPL3 SREBF1 STARD10 SYCE2 TCF7L2 TH THADA THBS1 THEMIS TIGAR TIMP4 TNFRSF6B TOM1L2 TP53INP1 TRIM54 VEGFB VTI1A WIF1 ZDHHC6 ZFC3H1 ZMAT5 ZNF34 ZNF664 ZNF7 ZNF710 ZNF862 ZZEF1
Column: Table_5.xlsx-FOCUS-Causal_genes_identified_for_T2D_by_FOCUS
Caption: identified 190, 188, 63, 327, and 178 causal genes associated with T2D, respectively ( **Supplementary Table S5**)  Click here for additional data file

Paper: PMC7212438 (part 2 of 2)
